Paper: PMC4378255
Gene lists read by software from the paper's tables and supplementary files (Rummagene). Names were converted to human gene symbols, whatever the organism studied; row order is not kept.

Column: mp201469x4.xls-Sheet1-pName
Caption: Click here for additional data file
Genes (163): AATF, AFF2, ANAPC10, ANAPC2, ANAPC4, ANAPC5, ANAPC7, ARX, ATM, ATR, ATRX, AURKB, BIRC5, BUB1, BUB1B, BUB3, CCNA1, CCNA2, CCNH, CDC16, CDC20, CDC23, CDC25A, CDC25C, CDC26, CDC6, CDCA8, CDK1, CDK2, CDK7, CENPE, CENPF, CENPU, CEP135, CEP152, CEP164, CEP192, CEP290, CEP57, CEP63, CEP76, CETN2, CHEK2, CLASP1, CLIP1, CPAP, CSNK1D, DDX54, DYNLL1, EEF1B2, EFTUD2, EIF3I, EIF3K, EMC8, EMG1, FZR1, GLI3, GOPC, HSP90AA1, HSPD1, IMPDH2, ITGB3BP, LMX1A, MAD1L1, MAPRE1, MCM2, MCM3, MCM4, MCM5, MCM6, MCM7, MIS12, MRPL15, MRPL3, NANS, NDC80, NDE1, NEDD1, NEDD8, NEK2, NUDC, NUP107, NUP133, NUP43, NUP85, ORC1, PCM1, PCNT, PFDN6, PIN1, PLK1, PLK4, PPP1CC, PPP2CA, PPP2R1B, PQBP1, PRPF31, PSMA2, PSMA3, PSMA4, PSMA5, PSMA6, PSMB6, PSMC3, PSMC4, PSMC5, PSMC6, PSMD10, PSMD11, PSMD12, PSMD13, PSMD14, PSMD3, PSMD4, PSMF1, PUF60, RAD1, RAD17, RAD21, RANBP2, RBMXL1, RCC1L, RCC2, REPS2, RFC2, RFC3, RFC4, RPA1, RPA2, RPA3, RPS10, RUVBL1, SDCCAG8, SEC13, SEH1L, SF3A2, SMARCE1, SMC1A, SMC3, SNRPD2, SPTAN1, STAG2, STOML2, SUDS3, TAOK1, TRIR, TUBB, TUBGCP3, TUBGCP6, TXNL4A, TYMS, U2AF1L4, UBE2C, UBE2D1, UBE2E1, WBP11, WBP4, WDR74, WEE1, XPO1, YWHAG, ZNF423, ZWILCH
